Paper: PMC7125148
Gene lists read by software from the paper's tables and supplementary files (Rummagene). Names were converted to human gene symbols, whatever the organism studied; row order is not kept.

Column: 41467_2020_15463_MOESM9_ESM.xlsx-STable_5_PAH_GRN_2018_09_04-Transcription_Factor_Symbol
Caption: while for the healthy cohort unused donor lungs are used. All PAECs are cultured 3–**5**  Supplementary Data 5
Genes (116): ARID3A, ARNT, ATF1, ATF6, BARHL1, BCL6, BCL6B, BHLHA15, BHLHE40, BMAL1, CEBPZ, CLOCK, CREB3L2, CREM, CTCF, DBP, DDIT3, E2F3, E4F1, EGR2, ELF1, ELF2, ELK4, ERF, ERG, ESR2, FLI1, FOS, FOXC1, FOXC2, FOXJ3, FOXK1, FOXL1, FOXM1, FOXO3, FOXO4, FOXP2, FUBP1, GABPB1, GATA2, GATA6, GRHL1, HIF1A, HMBOX1, HNF1A, HOXA1, HOXA5, HOXA9, HOXD3, HOXD8, HOXD9, HSF1, IRF2, IRF5, LHX4, MAFF, MAFK, MBD2, MGA, MITF, MYBL2, MYC, NFATC1, NFATC3, NFE2L1, NFE2L2, NFIA, NFIC, NFIL3, NFYA, NFYC, NKX2-3, NKX3-1, NR1I3, NR2C1, NR2F1, NR5A2, PITX2, POU2F3, POU5F1, PRDM1, PRDM4, PRRX1, RARG, REL, RFX1, RFX2, RORA, RORC, SMAD2, SNAI2, SOX13, SOX15, SOX17, SOX7, SP1, SP2, SP4, STAT4, TBX3, TBX5, TEF, TFAP4, TFEB, THRA, THRB, TWIST1, UBP1, USF1, XBP1, ZKSCAN1, ZNF219, ZNF333, ZNF384, ZNF410, ZNF652

Column: 41467_2020_15463_MOESM9_ESM.xlsx-STable_5_PAH_GRN_2018_09_04-Target_Gene_Symbol
Caption: while for the healthy cohort unused donor lungs are used. All PAECs are cultured 3–**5**  Supplementary Data 5
Genes (1828): AASDH, AATF, ABAT, ABCC4, ABCD3, ABHD14A-ACY1, ABHD14B, ABHD2, ABHD4, ABI3, ABL1, ABL2, ABR, ABRACL, ABTB3, ACAA2, ACADS, ACBD4, ACKR1, ACKR3, ACOT1, ACRBP, ACTC1, ACTG1, ACTR3C, ACVR1B, ACVR2A, ADA2, ADAMTS18, ADAMTS6, ADAMTSL1, ADAMTSL2, ADARB1, ADCY10, ADCY4, ADCY8, ADGRF3, ADGRL1, ADNP, ADNP2, ADRA1B, ADRA1D, ADSS1, AEBP1, AEBP2, AFG2A, AGFG1, AHCYL1, AHNAK, AIF1L, AIRE, AJM1, AJUBA, AKR1C8, AKR7A3, AKT1S1, AKT2, AKT3, ALDOA, ALG5, ALOXE3, ALPK1, AMPD2, AMZ1, AMZ2, ANGPTL1, ANK1, ANKEF1, ANKFY1, ANKRD1, ANKRD12, ANKRD13B, ANKRD18B, ANKRD33B, ANKRD50, ANKRD55, ANKS1A, ANP32A, ANPEP, AOPEP, AP3M1, AP3S2, AP4S1, AP5M1, APOBEC3B, APOC1, APOF, APOH, APOL5, APP, AQP10, AQP3, AQP5, ARAP1, ARAP3, ARF6, ARHGAP12, ARHGAP26, ARHGAP42, ARHGAP5, ARHGEF11, ARHGEF16, ARHGEF25, ARID1B, ARID3B, ARID5B, ARK2N, ARL4D, ARMC3, ARMH3, ARNT2, ARRB2, ASF1B, ASH1L, ASXL1, ATG16L1, ATG2A, ATG5, ATG9A, ATG9B, ATP1A1, ATP1B3, ATP2A3, ATP5PF, ATP6V0B, ATP6V0E2, ATP6V1A, ATP9B, ATRIP, ATXN1, ATXN7L2, AXL, B3GNT7, B3GNT8, BANF1, BASP1, BBS12, BBX, BCAM, BCAT1, BCKDHA, BCKDK, BCL2L12, BCL3, BCL9L, BCO1, BDKRB2, BEGAIN, BEST1, BIVM, BLOC1S3, BORCS5, BRD3, BRD4, BRK1, BRME1, BST1, BST2, BTBD7, BYSL, C10orf88, C14orf132, C14orf39, C16orf86, C17orf67, C18orf21, C19orf33, C19orf47, C1QTNF6, C1orf115, C1orf226, C2CD4A, C2orf81, C3, C3orf62, C5, C5orf46, C5orf58, C8orf48, C9orf78, CABIN1, CABLES1, CACHD1, CACNA1A, CACNA1I, CACNG6, CACNG7, CADM3, CADPS2, CALCB, CALCOCO2, CAMK4, CAMKK1, CANT1, CAPN12, CASC3, CASKIN1, CASKIN2, CASP8, CASTOR1, CATSPER1, CBFA2T2, CBLC, CBLL1, CBR4, CBX1, CBX5, CBX8, CBY1, CC2D1A, CCDC117, CCDC124, CCDC134, CCDC149, CCDC15, CCDC174, CCDC71L, CCDC8, CCDC87, CCNF, CCNP, CCR7, CCSER2, CD101, CD14, CD274, CD302, CD38, CD4, CD47, CD69, CD7, CD74, CD93, CDC20, CDC25B, CDC26, CDC42EP1, CDC42EP3, CDC42EP4, CDCA7L, CDH24, CDIP1, CDK17, CDK2AP2, CDK5R1, CDPF1, CDR2L, CDRT4, CDT1, CDYL, CDYL2, CECR2, CENPF, CEP126, CEP19, CEP41, CEP68, CEP70, CEP85, CES2, CES3, CFAP251, CFAP298, CFAP45, CFAP58, CGN, CGNL1, CHD3, CHMP2A, CHN2, CHRM4, CHRNA3, CHRNA5, CHRNB4, CHST3, CIAO2A, CIBAR2, CIC, CIMIP5, CIPC, CISH, CITED4, CKAP2L, CKLF-CMTM1, CLCN6, CLDN10, CLDN16, CLEC2L, CLN3, CLSTN3, CLUL1, CMC2, CMIP, CNNM2, CNOT1, CNOT3, CNOT6, CNTRL, CNTROB, COBLL1, COCH, COG4, COL13A1, COL16A1, COL25A1, COL8A1, COL8A2, COLEC10, COLEC12, COLQ, COPS2, CORO1A, COX6B2, CPD, CPLX1, CPNE5, CPOX, CPSF1, CPXM1, CRABP2, CRACD, CRACDL, CREBBP, CRIP2, CRLF1, CRTAC1, CRTC2, CRYL1, CRYZL1, CSF2RB, CSNK1D, CSNK2A3, CSTPP1, CTBS, CTCF, CTDSP2, CTF1, CTSF, CTSH, CTSW, CUX1, CWC25, CXCL12, CYB5D1, CYBC1, CYP1A1, CYP27A1, CYP27B1, CYP2S1, CYYR1, DAAM1, DAB2IP, DAGLA, DAW1, DAZAP2, DBNDD1, DCAF10, DCAF11, DCAF6, DCAKD, DCBLD1, DCP1B, DCST1, DCTN4, DDIT4, DDX17, DDX46, DDX6, DEF6, DEGS2, DENND4A, DENND4B, DET1, DHH, DHRS11, DHRS4L2, DHX40, DHX8, DIPK1B, DISP1, DKK1, DLC1, DLEU7, DLG4, DLGAP4, DMC1, DMWD, DNAAF1, DNAAF3, DNAAF5, DNAJA4, DNAJB5, DNAJC22, DNAJC7, DNAJC8, DNASE2B, DNMT1, DNMT3L, DOC2B, DOCK4, DOK2, DOK4, DOT1L, DPF1, DPH1, DPYSL3, DRAXIN, DRC10, DRC11, DSP, DTL, DTX3, DUSP2, DUSP6, DUSP7, DYM, DYNLT5, DYRK1A, DZIP1, E2F2, E2F8, EBF3, EBF4, ECH1, ECM2, EDC3, EDIL3, EDN1, EDN2, EEF1AKMT1, EEFSEC, EFCAB11, EFNA3, EFTUD2, EGR1, EGR3, EHBP1, EIF2AK1, EIF4EBP3, EIF5B, ELK4, ELMO1, ELOVL3, ELOVL5, ELP2, EMILIN1, EML3, EMSY, ENAH, ENG, ENO4, ENOSF1, ENOX1, ENTPD2, ENTPD8, EPAS1, EPB41L1, EPB41L5, EPB42, EPCIP, EPHA2, EPHB4, EPHX1, EPN1, EPS8L3, ERAL1, ERC1, ERF, ERLN, ERRFI1, ESAM, ESM1, ESPL1, ESRP2, ESYT3, EVC2, EVL, EXOC3L2, EXOC5, EYA3, F2R, F2RL1, F2RL2, FADS1, FADS2, FAHD2B, FAM120AOS, FAM163A, FAM171A1, FAM222B, FAM24A, FAM50B, FAM76B, FAM78A, FAM81A, FANCC, FANCI, FARP2, FASTKD2, FAT4, FBLN7, FBRS, FBXL12, FBXL5, FCHSD2, FCN3, FCRL6, FDX1, FER, FGD5, FGF11, FGF8, FGGY, FGR, FHIP2A, FHIP2B, FHOD1, FIGN, FIZ1, FKBP1A, FKBP1B, FLI1, FLOT2, FMNL1, FN3K, FNBP1, FOSB, FOSL1, FOXC1, FOXC2, FOXD2, FOXL1, FOXM1, FOXN3, FOXO1, FOXO6, FOXP4, FRAS1, FRMD4B, FRMD6, FSIP1, FST, FTH1, FUT8, FUZ, FXN, FXYD5, FZD2, FZD8, G6PC3, GABBR2, GABRP, GADD45B, GAL3ST4, GALNS, GALNT1, GALNT15, GALNT2, GALNT4, GALNT7, GALNT9, GAN, GANAB, GATA2, GATA6, GATAD2B, GBA1, GCK, GDF6, GDF7, GDPD5, GDPGP1, GEMIN4, GFAP, GGA3, GGT5, GGT7, GIGYF2, GIMAP4, GIMAP7, GIMAP8, GIPC3, GIT1, GJC1, GLB1L, GLDC, GLIS2, GLUL, GLYCTK, GMEB1, GNA13, GNAS, GNGT2, GORASP2, GOSR1, GPALPP1, GPAT2, GPATCH4, GPATCH8, GPER1, GPR17, GPR19, GPR3, GPR62, GPR88, GPRC5D, GPS1, GRB7, GRID2IP, GRIN2C, GSDME, GSE1, GSTM1, GSTM3, GSTM4, GSTT1, GSTT2, GTF2F2, GTF3C4, GTSE1, GUCY1A2, H1-8, H2AC17, H3-3A, H4C9, H6PD, HAL, HAP1, HAPLN1, HAT1, HAUS6, HCFC1R1, HCK, HDAC7, HDGFL3, HDHD2, HEATR4, HELB, HEPACAM, HERC5, HEXB, HEXIM1, HIF3A, HIGD1B, HIRA, HIRIP3, HIVEP1, HIVEP3, HLCS, HMG20A, HMGA1, HMGB1, HNF1A, HNRNPA0, HNRNPA1, HNRNPA2B1, HNRNPA3, HNRNPUL1, HOOK3, HOXA10, HOXA2, HOXA3, HOXA4, HOXA5, HOXA6, HOXA7, HOXA9, HOXB2, HOXB3, HOXB4, HOXD1, HOXD3, HOXD8, HOXD9, HPD, HPSE, HPSE2, HR, HRCT1, HSF1, HSF4, HSP90AA1, HSPA5, HSPB1, HSPB7, HTR1B, HTR6, HTT, HUS1, HYI, ICAM5, ID1, ID3, IER2, IER5, IFITM2, IFT20, IFT38, IFT54, IFT70A, IFT80, IGF2, IGF2BP2, IGFBP4, IK, IKZF5, IL11, IL18BP, IL18R1, IL27RA, IL6, INCENP, INHBE, INKA2, INO80E, INPP5B, INPP5D, INSYN2B, INTS14, INTS4, INTS5, INTS7, INTS9, INVS, IPO13, IQGAP3, IRAK1BP1, IREB2, IRF2BP2, ISG20L2, ISLR2, ITGA8, ITGAL, ITGB4, ITGB5, ITM2B, ITPR2, ITSN1, JADE1, JAG1, JAK3, JMJD1C, JPH3, JUN, JUND, KAT6B, KAT7, KATNAL1, KBTBD11, KCNAB3, KCNH3, KCNJ10, KCNJ11, KCNJ15, KCNQ1, KCNQ4, KCNRG, KCTD11, KCTD18, KCTD19, KDM4C, KDM4D, KDM6B, KHDC1, KHSRP, KIAA0319L, KIAA1549, KIAA1614, KIAA1755, KIF18B, KIF1B, KIF26A, KIF3B, KIRREL1, KLF10, KLF11, KLF12, KLF16, KLF9, KLHDC10, KLHL35, KLHL7, KLK2, KNL1, KREMEN1, KRR1, KRT8, KRT80, KRT81, KSR1, KTN1, LAMC2, LAMC3, LAMP3, LANCL2, LAP3, LASP1, LATS1, LATS2, LBP, LCN10, LCN15, LCN6, LCOR, LCP2, LDLRAD3, LDLRAD4, LENG1, LFNG, LGI2, LGI3, LIAT1, LIFR, LIG3, LILRB3, LIMCH1, LIMS2, LINGO1, LIPT2, LITAF, LIX1L, LKAAEAR1, LMAN1, LMTK1, LMTK2, LNP1, LNX1, LOXHD1, LPAR5, LPCAT1, LPP, LRCH1, LRMDA, LRP4, LRP5, LRRC17, LRRC25, LRRC32, LRRC43, LRRC4B, LRRC61, LRRC71, LRRC75A, LRRC75B, LRRC8C, LRTOMT, LSM12, LSM14A, LTBP4, LY75, MACC1, MAD2L1, MAJIN, MALL, MAML3, MAN1B1, MAN1C1, MANBAL, MAP1S, MAP2K3, MAP2K5, MAP3K19, MAP3K6, MAP4K3, MAPK3, MAPK7, MAPRE2, MARCKSL1, MARK1, MARK2, MARVELD1, MAT2A, MAVS, MAZ, MBD2, MCFD2, MCHR1, MCM3AP, MCOLN1, MCPH1, MDH1B, MDK, ME1, ME3, MECOM, MED16, MED20, MED8, MED9, MEDAG, MEF2D, MEGF6, MEGF8, MEIS1, MEIS2, MEN1, MEST, METAP1D, METAP2, METTL16, METTL25B, METTL4, MFAP2, MFAP3, MFSD2B, MGARP, MGRN1, MGST2, MIA3, MIB1, MIDEAS, MIDN, MIF4GD, MINK1, MKI67, MKNK2, MKRN2, MLC1, MLEC, MLLT1, MLST8, MMP14, MMP17, MMP7, MMP9, MMRN2, MNAT1, MND1, MNT, MOSPD3, MOV10L1, MPI, MPP4, MPPE1, MPRIP, MPZL1, MRAP, MRFAP1, MRM1, MRPL30, MRPL42, MRPL52, MRPL9, MRTFB, MSI2, MSL1, MSL2, MTA1, MTA3, MTCL1, MTCL2, MTERF4, MTHFD1, MTMR10, MTMR3, MTNAP1, MTUS1, MTX2, MUC1, MUC13, MXD3, MXI1, MYADML2, MYBL1, MYBL2, MYH3, MYL12A, MYL12B, MYO1C, MYO5B, MYO7A, MYOF, MYOZ2, MYPN, MYRIP, NAA40, NAA60, NALCN, NALF1, NAP1L1, NARF, NAT8, NATD1, NBPF1, NBPF10, NCAPD2, NCKAP5L, NDEL1, NDOR1, NDUFAB1, NDUFAF6, NDUFAF8, NEBL, NECTIN1, NEDD4L, NEDD9, NEK2, NEK6, NEK8, NELFA, NELFCD, NEURL1B, NFATC1, NFATC3, NFIA, NFIB, NFIX, NFX1, NFYC, NHERF1, NHERF2, NHLRC1, NHSL1, NIPAL4, NIPSNAP2, NKD1, NKPD1, NKX2-5, NKX3-1, NLGN2, NLK, NLRP1, NMB, NMI, NMT1, NMU, NNMT, NOL4L, NOL8, NOLC1, NOP10, NOS1AP, NOS3, NOTCH1, NOTO, NOTUM, NOVA2, NOXA1, NPPA, NPR1, NPRL3, NR1D1, NR2C1, NR2F1, NR3C1, NR4A1, NR4A3, NR5A2, NRDE2, NREP, NRG2, NSD1, NSD3, NSRP1, NTAQ1, NTHL1, NTRK2, NTSR1, NUB1, NUFIP1, NUFIP2, NUP153, NUP214, NUP62, NXN, NYAP1, NYNRIN, OASL, OBSCN, OCIAD2, ODAD2, OGA, OGFOD3, OLFM2, OLFML2B, ONECUT2, OR2S2, OTOP3, OTX1, OXA1L, OXCT2, P2RX1, P2RX2, P2RX7, P2RY2, P2RY6, PABPC1, PABPN1L, PAFAH1B1, PAICS, PANX1, PAQR7, PARD3, PARD6B, PARD6G, PARP16, PATJ, PATZ1, PAWR, PAXBP1, PCBP1, PCBP3, PCDHGA10, PCDHGA11, PCDHGA3, PCDHGB6, PCDHGB7, PCGF2, PCIF1, PCLAF, PCNT, PCOLCE, PDE2A, PDE3A, PDE4DIP, PDE5A, PDE9A, PDGFA, PDHB, PDK2, PDLIM7, PDP1, PDRG1, PDS5A, PDS5B, PDZK1IP1, PEAK3, PEAR1, PELI1, PELI2, PER1, PER2, PEX14, PEX26, PFKFB4, PHACTR4, PHAF1, PHF12, PHF19, PHF7, PHKB, PHLPP1, PHOX2A, PIAS1, PIAS3, PIEZO2, PIGO, PIGP, PIGT, PIGU, PIGW, PIGZ, PIK3C2B, PIK3CB, PIK3R3, PIM1, PIP4K2C, PITPNM3, PITX3, PKNOX1, PLA2G4A, PLAC8, PLAGL2, PLCB2, PLCB3, PLCB4, PLCD1, PLCL2, PLD4, PLEC, PLEKHA4, PLEKHA6, PLEKHB1, PLEKHF2, PLEKHG3, PLPP6, PLPP7, PLPPR1, PLSCR4, PLVAP, PMEPA1, PMP22, PMVK, PNMA8A, PNMA8B, PNPO, PODN, POFUT1, POFUT2, POGZ, POLI, POLM, POLR1F, POLR3GL, POP5, POPDC1, POU6F1, PPARG, PPDPF, PPL, PPM1D, PPM1J, PPM1M, PPP1CA, PPP1CC, PPP1R12A, PPP1R13L, PPP1R15B, PPP1R9B, PPP2R5D, PPP5C, PPP6R1, PRCC, PRDM11, PRDM15, PRELID3A, PREP, PRF1, PRICKLE1, PRIM2, PRKACA, PRKCA, PRKCSH, PRMT2IP, PRMT5, PRPF38A, PRPF40B, PRPF8, PRR12, PRR13, PRR14, PRR5L, PRRT2, PRRX2, PRTFDC1, PSD4, PSMB2, PSRC1, PSTPIP2, PTAFR, PTBP1, PTBP3, PTDSS1, PTEN, PTER, PTGES3, PTGFRN, PTGR3, PTGS1, PTGS2, PTH1R, PTHLH, PTK6, PTMS, PTPN13, PTPN14, PTPN18, PTPN2, PTPRB, PTPRM, PUM1, PYGO2, QTGAL, R3HDM1, RAB13, RAB14, RAB1B, RAB4B, RAB8A, RABGAP1, RAC1, RACGAP1, RAD1, RAD50, RAD51, RALB, RALBP1, RAMP2, RANBP17, RAP2A, RAPGEFL1, RARA, RASAL2, RASD1, RASSF3, RBM12B, RBM14, RBM17, RBM22, RBM33, RBM4, RBM7, RCHY1, RECQL5, REEP4, RFC1, RFFL, RFLNB, RFT1, RFX1, RFX2, RFX8, RGS14, RGS7, RGS7BP, RHOBTB2, RHOJ, RHOQ, RILPL2, RIMS2, RIN2, RLN2, RMI2, RNASE4, RNASEL, RNASET2, RNF112, RNF152, RNF170, RNF208, RNF214, RNF224, RNF26, RNMT, RNPS1, ROBO3, RPA1, RPL28, RPRD1A, RPRD1B, RPS6KB1, RPTOR, RRAD, RRAGA, RRM2, RSPH10B2, RSPH6A, RTEL1, RTL6, RTN4R, RUNDC1, RUNX1T1, S100A4, S1PR4, SACK1D, SAMD10, SAMD4A, SAMD8, SAP30BP, SAP30L, SARDH, SART1, SART3, SASS6, SAXO5, SBF2, SBK3, SCAF11, SCAMP5, SCARA3, SCARF2, SCD, SCFD2, SCHIP1, SCMH1, SCOC, SCP2, SCTR, SCUBE3, SEC22A, SECISBP2L, SELENBP1, SEMA3G, SEMA4A, SEMA4B, SEMA4G, SEMA6C, SEMA7A, SENP8, SEPHS2, SERP2, SERPINB6, SERPINB9, SERTAD2, SETD1A, SETD1B, SETD2, SF3A1, SF3A2, SF3B3, SFMBT2, SFPQ, SFSWAP, SFT2D2, SGF29, SGIP1, SGK1, SH2D2A, SH2D3C, SH2D4A, SH3BP1, SH3BP5, SH3RF1, SHH, SHISA5, SHISAL1, SHKBP1, SIDT1, SIGLEC11, SIK1, SIK2, SIK3, SIM2, SIN3A, SIRT1, SIRT3, SKA3, SKI, SLC10A7, SLC11A1, SLC11A2, SLC12A6, SLC16A1, SLC16A13, SLC16A5, SLC19A1, SLC1A5, SLC22A17, SLC22A23, SLC25A23, SLC25A44, SLC27A1, SLC27A3, SLC29A3, SLC29A4, SLC2A4RG, SLC35A4, SLC37A1, SLC38A12, SLC39A4, SLC43A2, SLC46A1, SLC46A3, SLC47A1, SLC6A4, SLC6A6, SLC6A9, SLC7A7, SLC7A8, SLCO2A1, SLCO4A1, SMAD2, SMAD4, SMAD6, SMAD7, SMAGP, SMARCC2, SMARCD1, SMCHD1, SMG7, SMIM2, SMOX, SMPDL3B, SNAI1, SNAI3, SNAP23, SNF8, SNRNP200, SNRNP35, SNRPA, SNTB2, SNX10, SNX27, SOX13, SP1, SP140, SP2, SP4, SPAG1, SPAG8, SPART, SPATA13, SPATA6L, SPATA9, SPATS2, SPC24, SPCS2, SPECC1L, SPEN, SPESP1, SPICE1, SPMIP8, SPOP, SPRTN, SPRY2, SREBF2, SRGAP1, SRL, SRM, SRP68, SRR, SRRM3, SSC5D, SSH3, ST3GAL6, ST6GALNAC2, ST8SIA4, STAG1, STAMBP, STARD4, STAT5A, STC1, STIL, STK36, STK40, STKLD1, STMN1, STMN3, STMP1, STOM, STPG3, STRADB, STX1B, STXBP2, STYK1, SUMO2, SUN2, SUSD1, SUSD2, SUSD4, SYMPK, SYNE3, SYNGR2, SYNJ2, SYNPO2L, SYS1, SYT3, SZRD1, SZT2, TACO1, TAF10, TAF6, TAGAP, TAL1, TAMALIN, TAOK1, TARDBP, TBC1D10B, TBC1D14, TBC1D17, TBC1D19, TBC1D3C, TBCD, TBPL2, TBX1, TBX18, TBX6, TCEA2, TCF4, TCF7L2, TCN2, TCP11, TEK, TENT4B, TESK2, TESMIN, TET3, TEX19, TEX2, TFAP4, TFCP2, TFEB, TGFB1, TGIF2, THADA, THNSL1, THOC1, THRA, THRAP3, TIAL1, TIMELESS, TIMM22, TJAP1, TJP3, TK1, TLCD1, TLCD2, TLCD3B, TLE3, TM7SF2, TM9SF4, TMC4, TMC8, TMCO2, TMCO6, TMEM102, TMEM161A, TMEM170B, TMEM177, TMEM184B, TMEM185B, TMEM209, TMEM214, TMEM26, TMEM260, TMEM268, TMEM273, TMEM37, TMEM59L, TMEM94, TMIE, TMT1A, TMX1, TNFAIP1, TNFRSF10D, TNFRSF11A, TNFRSF11B, TNFRSF1A, TNFRSF8, TNFSF12, TNFSF18, TNIK, TNRC6B, TNRC6C, TOB1, TOB2, TOP1, TOP2A, TOX, TOX2, TP53TG5, TPPP3, TPR, TRAPPC1, TRERF1, TRIB2, TRIM25, TRIM46, TRIM59, TRIM62, TRIM8, TRIP10, TRIP4, TRMT5, TRMT6, TROAP, TRRAP, TSC22D1, TSHZ1, TSKU, TSLIG1, TSLIG3B, TSPYL4, TSR1, TTC23L, TTC31, TTLL11, TTLL4, TTLL7, TUB, TUBB4B, TUBD1, TUBG2, TULP3, TULP4, TUT4, TYMS, U2AF1, UBA7, UBALD1, UBASH3B, UBE2D3, UBE2K, UBE2N, UBE2Q1, UBE2S, UBE2Z, UBE4B, UBL7, UBN1, UBP1, UBR4, UBTF, UBXN11, UGCG, UGGT2, UHRF2, UNC5A, UNC5C, USE1, USP10, USP20, USP32, USP42, USP7, VANGL1, VAPA, VCAM1, VDR, VEGFA, VEZF1, VIM, VMP1, VPS13A, VPS13C, VPS35L, VSTM2L, VWA8, WASL, WBP1L, WBP2, WDR82, WDR86, WDSUB1, WDTC1, WIPF2, WIZ, WNK1, WWTR1, XAB2, XBP1, XPOT, YAP1, YBX3, YES1, YJU2, YPEL3, YPEL4, YWHAE, ZBED11, ZBED5, ZBTB16, ZBTB21, ZBTB26, ZBTB4, ZBTB46, ZBTB6, ZC3H13, ZC3H3, ZC3H6, ZCCHC14, ZDHHC2, ZFHX3, ZFP36, ZFP36L1, ZFP36L2, ZFPM2, ZIK1, ZKSCAN1, ZMAT2, ZMIZ1, ZMYM4, ZMYND8, ZNF106, ZNF134, ZNF135, ZNF136, ZNF160, ZNF17, ZNF236, ZNF24, ZNF260, ZNF280D, ZNF281, ZNF284, ZNF296, ZNF304, ZNF318, ZNF322, ZNF347, ZNF362, ZNF384, ZNF385A, ZNF391, ZNF395, ZNF397, ZNF408, ZNF415, ZNF416, ZNF418, ZNF423, ZNF436, ZNF442, ZNF467, ZNF470, ZNF503, ZNF510, ZNF521, ZNF532, ZNF541, ZNF548, ZNF549, ZNF552, ZNF580, ZNF585A, ZNF585B, ZNF597, ZNF607, ZNF618, ZNF628, ZNF629, ZNF655, ZNF662, ZNF677, ZNF689, ZNF699, ZNF70, ZNF706, ZNF710, ZNF747, ZNF750, ZNF772, ZNF778, ZNF79, ZNF843, ZNF853, ZNF865, ZNF93, ZNHIT6, ZNRF1, ZSCAN18, ZSCAN32, ZSWIM1, ZSWIM4, ZSWIM5, ZW10, ZXDC

Column: 41467_2020_15463_MOESM7_ESM.xlsx-STable_4_Differentially_active-TF_Motif
Caption: histone modification levels often lie within TF binding sites14, we hypothesize that differences in H**3**  Supplementary Data 3
Genes (218): AHR, AIRE, ARNT, ATF1, ATF2, ATF3, ATF6, ATF7, BATF3, BCL6, BCL6B, BMAL1, BPTF, BRCA1, CDC5L, CEBPD, CEBPG, CEBPZ, CLOCK, CREB1, CREB3, CREB5, CREM, CTCF, DBP, DDIT3, E2F3, E2F8, E4F1, EGR2, EGR3, ELF1, ELF2, ELF3, ELK1, ELK3, ELK4, EPAS1, ERF, ERG, ESRRB, ETS1, ETS2, ETV2, ETV3, ETV4, ETV5, ETV7, FLI1, FOS, FOSB, FOSL1, FOSL2, FOXA1, FOXC1, FOXC2, FOXG1, FOXH1, FOXJ2, FOXK1, FOXL1, FOXM1, FOXO1, FOXO3, FOXO4, FOXO6, FOXP2, FOXP3, FUBP1, GATA2, GATA3, GATA4, GFI1, GFI1B, GLI2, GMEB2, GRHL1, HBP1, HESX1, HIC1, HIC2, HIF1A, HLF, HLTF, HMGA2, HNF1A, HSF1, HSF2, HSF4, ID4, IRF2, IRF5, IRF7, IRF8, IRF9, ISL2, JDP2, JUN, JUNB, JUND, KLF15, KLF3, LBX2, LEF1, LHX4, MAF, MAFB, MAFF, MAX, MBD2, MECOM, MEF2A, MEF2D, MEIS1, MEIS2, MEIS3, MEOX1, MITF, MIXL1, MSX2, MYB, MYC, MYCN, NFIC, NFIL3, NFKB1, NFKB2, NFYA, NFYB, NFYC, NOTO, NR1D1, NR1H2, NR1H4, NR2C1, NR2C2, NR2F6, NR3C2, NR4A1, NR4A2, NR4A3, NR5A2, NRF1, NRL, OTX1, PAX6, PAX8, PBX1, PBX2, PBX3, PITX2, PITX3, PPARD, PRDM1, PRDM4, PROX1, PRRX1, PRRX2, RARB, RAX2, REL, RELB, RFX1, RFX2, RFX3, RFX4, RORA, RORC, RREB1, RUNX1, RUNX2, RXRA, RXRB, SHOX2, SMAD2, SMAD4, SNAI1, SNAI2, SOX10, SOX13, SOX15, SOX17, SOX18, SOX4, SOX5, SOX7, SOX8, SP2, SP3, SP4, SPDEF, SRF, SRY, STAT3, STAT4, STAT6, TBP, TBR1, TBX15, TBX19, TBX2, TBX20, TBX3, TBX5, TCF7, TEAD1, TEAD3, TEF, TFAP4, TFE3, TFEB, TGIF2, THAP1, USF1, USF2, VAX2, XBP1, ZBTB6

Column: 41467_2020_15463_MOESM7_ESM.xlsx-STable_4_Differentially_active-Symbol
Caption: histone modification levels often lie within TF binding sites14, we hypothesize that differences in H**3**  Supplementary Data 3
Genes (235): AHR, AIRE, ARNT, ATF1, ATF2, ATF3, ATF6, ATF7, BATF, BATF3, BCL6, BCL6B, BMAL1, BPTF, BRCA1, CDC5L, CEBPD, CEBPG, CEBPZ, CLOCK, CREB1, CREB3, CREB5, CREM, CTCF, DBP, DDIT3, E2F3, E2F8, E4F1, EGR2, EGR3, ELF1, ELF2, ELF3, ELK1, ELK3, ELK4, EPAS1, ERF, ERG, ESR1, ESR2, ESRRB, ETS1, ETS2, ETV2, ETV3, ETV4, ETV5, ETV7, FLI1, FOS, FOSB, FOSL1, FOSL2, FOXA1, FOXC1, FOXC2, FOXG1, FOXH1, FOXJ2, FOXJ3, FOXK1, FOXL1, FOXM1, FOXO1, FOXO3, FOXO4, FOXO6, FOXP2, FOXP3, FUBP1, GATA2, GATA3, GATA4, GATA6, GFI1, GFI1B, GLI2, GMEB2, GRHL1, HBP1, HESX1, HIC1, HIC2, HIF1A, HLF, HLTF, HMGA2, HNF1A, HSF1, HSF2, HSF4, ID4, IRF2, IRF5, IRF7, IRF8, IRF9, ISL2, JDP2, JUN, JUNB, JUND, KLF15, KLF3, LBX2, LEF1, LHX4, MAF, MAFB, MAFF, MAFK, MAX, MBD2, MECOM, MEF2A, MEF2D, MEIS1, MEIS2, MEIS3, MEOX1, MITF, MIXL1, MSX2, MYB, MYC, MYCN, NFIA, NFIC, NFIL3, NFKB1, NFKB2, NFYA, NFYB, NFYC, NOTO, NR1D1, NR1H2, NR1H4, NR1I2, NR1I3, NR2C1, NR2C2, NR2F6, NR3C1, NR3C2, NR4A1, NR4A2, NR4A3, NR5A2, NRF1, NRL, OTX1, PAX6, PAX8, PBX1, PBX2, PBX3, PITX2, PITX3, PPARA, PPARD, PPARG, PRDM1, PRDM4, PROX1, PRRX1, PRRX2, RARB, RARG, RAX2, REL, RELB, RFX1, RFX2, RFX3, RFX4, RORA, RORC, RREB1, RUNX1, RUNX2, RXRA, RXRB, SHOX2, SMAD2, SMAD4, SNAI1, SNAI2, SOX10, SOX13, SOX15, SOX17, SOX18, SOX4, SOX5, SOX7, SOX8, SP1, SP2, SP3, SP4, SPDEF, SRF, SRY, STAT1, STAT3, STAT4, STAT6, TAL1, TBP, TBR1, TBX15, TBX19, TBX2, TBX20, TBX3, TBX5, TCF7, TEAD1, TEAD3, TEF, TFAP4, TFE3, TFEB, TGIF2, THAP1, USF1, USF2, VAX2, XBP1, ZBTB4, ZBTB6

Column: 41467_2020_15463_MOESM7_ESM.xlsx-STable_4_Differentially_active-ENSEMBL
Caption: histone modification levels often lie within TF binding sites14, we hypothesize that differences in H**3**  Supplementary Data 3
Genes (318): AHR, AIRE, AR, ARID3A, ARID5B, ARNT, ATF1, ATF2, ATF3, ATF6, ATF7, BARHL1, BATF, BATF3, BCL6, BCL6B, BHLHA15, BHLHE40, BMAL1, BPTF, BRCA1, CBFB, CDC5L, CEBPD, CEBPG, CEBPZ, CLOCK, CREB1, CREB3, CREB3L1, CREB3L2, CREB5, CREM, CTCF, DBP, DDIT3, E2F3, E2F8, E4F1, EGR2, EGR3, ELF1, ELF2, ELF3, ELK1, ELK3, ELK4, ENO1, EPAS1, ERF, ERG, ESR1, ESR2, ESRRB, ETS1, ETS2, ETV2, ETV3, ETV4, ETV5, ETV7, FLI1, FOS, FOSB, FOSL1, FOSL2, FOXA1, FOXC1, FOXC2, FOXG1, FOXH1, FOXJ2, FOXJ3, FOXK1, FOXL1, FOXM1, FOXO1, FOXO3, FOXO4, FOXO6, FOXP2, FOXP3, FUBP1, GABPB1, GATA2, GATA3, GATA4, GATA6, GFI1, GFI1B, GLI2, GMEB2, GRHL1, HBP1, HESX1, HIC1, HIC2, HIF1A, HIVEP2, HLF, HLTF, HMBOX1, HMGA2, HNF1A, HOXA1, HOXA10, HOXA2, HOXA5, HOXA7, HOXA9, HOXB2, HOXB6, HOXB7, HOXB8, HOXD3, HOXD4, HOXD8, HOXD9, HSF1, HSF2, HSF4, ID4, IRF2, IRF5, IRF7, IRF8, IRF9, ISL2, JDP2, JUN, JUNB, JUND, KLF15, KLF3, LBX2, LEF1, LHX4, MAF, MAFB, MAFF, MAFK, MAX, MBD2, MECOM, MEF2A, MEF2D, MEIS1, MEIS2, MEIS3, MEOX1, MGA, MITF, MIXL1, MSC, MSX2, MYB, MYBL1, MYBL2, MYC, MYCN, NFATC1, NFATC2, NFATC3, NFATC4, NFE2L1, NFE2L2, NFIA, NFIC, NFIL3, NFKB1, NFKB2, NFYA, NFYB, NFYC, NKX2-3, NKX2-5, NKX3-1, NOTO, NR1D1, NR1H2, NR1H4, NR1I2, NR1I3, NR2C1, NR2C2, NR2F1, NR2F2, NR2F6, NR3C1, NR3C2, NR4A1, NR4A2, NR4A3, NR5A2, NRF1, NRL, OTX1, PAX6, PAX8, PBX1, PBX2, PBX3, PGR, PHOX2A, PITX2, PITX3, PKNOX1, POU1F1, POU2F1, POU2F2, POU2F3, POU4F3, POU5F1, POU5F1B, PPARA, PPARD, PPARG, PRDM1, PRDM4, PROX1, PRRX1, PRRX2, RARB, RARG, RAX2, REL, RELA, RELB, RFX1, RFX2, RFX3, RFX4, RORA, RORC, RREB1, RUNX1, RUNX2, RXRA, RXRB, SHOX2, SMAD2, SMAD4, SMARCC1, SNAI1, SNAI2, SOX10, SOX13, SOX15, SOX17, SOX18, SOX4, SOX5, SOX7, SOX8, SP1, SP2, SP3, SP4, SPDEF, SREBF1, SRF, SRY, STAT1, STAT3, STAT4, STAT5A, STAT5B, STAT6, TAL1, TBP, TBR1, TBX15, TBX19, TBX2, TBX20, TBX3, TBX5, TCF3, TCF7, TCF7L2, TEAD1, TEAD3, TEF, TFAP4, TFE3, TFEB, TGIF2, THAP1, THRA, THRB, TP63, TWIST1, UBP1, USF1, USF2, VAX2, XBP1, YBX1, ZBTB33, ZBTB4, ZBTB49, ZBTB6, ZBTB7B, ZKSCAN1, ZNF219, ZNF232, ZNF282, ZNF333, ZNF384, ZNF410, ZNF524, ZNF589, ZNF639, ZNF652, ZNF713, ZNF784, ZSCAN16, ZSCAN4

Column: 41467_2020_15463_MOESM11_ESM.xlsx-Supplementary_Figure_4a-Gene
Genes (5): DKK1, NOS3, TGFBR2, TSC22D1, YAP1

Column: 41467_2020_15463_MOESM8_ESM.xlsx-STable_3_Known_PAH_genes_2018_0-Symbol
Caption: associated with PAH (compiled from https://monarchinitiative.org, https://www.opentargets.org/, and ref. 15; see Methods; Supplementary Data **4**)  Supplementary Data 4
Genes (203): ABCA1, ABCA3, ABCB11, ABCC9, ABCD4, ACADVL, ACE2, ACKR3, ACTA2, ACTR8, ACVRL1, ADA2, ADAMTSL2, ADGRF5, ADORA2A, AGPAT2, AGTR1, AHRR, ALMS1, AMN, AP2B1, APLNR, APOE, ARAP1, ARHGAP31, ATP11A, ATP2A2, ATP5F1A, ATP5F1E, ATP6V0A4, ATPAF2, BANF1, BCL11A, BDH1, BMP1, BMPR1B, BMPR2, BSCL2, C4A, C9, CALCB, CARF, CAV1, CBLN3, CCN2, CDIPT, CERS1, CHST3, CITED2, CLCA4, CLCN7, CLEC12B, COL1A1, COL1A2, CORIN, COX7B, CPS1, CREB3L1, CRTAP, CSMD1, CXADR, CYB5D2, DCTN4, DDAH1, DENND2C, DLL4, DOCK6, DPP9, DSP, DVL3, EDN1, EDNRA, EIF2AK4, ELK3, ELN, ENG, EOGT, EPAS1, EPHB4, ERAP1, ERG, FABP3, FAM13A, FAS, FBLN5, FBN1, FCGR2A, FGFR3, FIG4, FKBP10, FKBP1B, FLNA, FOS, FOXF1, FOXM1, G6PC3, GAA, GATA4, GATA6, GBA1, GIT1, GJA1, GJD3, GNB5, GPC1, GRIN1, GUCY1A1, HCN1, HCN3, HFE, HIF3A, HLA-B, HLA-DPB1, HLA-DRB1, HSPG2, IDS, IDUA, IL12A, IRF5, JAG1, JAK2, KIAA0319L, KLRC4-KLRK1, KRT18, KRT8, LAMA1, LAMA2, LIFR, LIPA, LIPT1, MCC, MEFV, MGP, MLX, MPL, MT-CO1, MT-CO2, MT-ND1, MT-ND4, MT-ND5, MT-ND6, MTHFR, MUC4, MUC5B, NDUFS1, NFIX, NFU1, NKX2-5, NOD2, NOS2, NOTCH1, NOTCH3, NPRL3, P3H1, PAM16, PARN, PDSS1, PHEX, PIGA, PLEKHG1, PPARG, PPIB, PSTPIP1, PTPN22, RBPJ, SARS2, SCARB2, SERPINE1, SERPINF1, SERPINH1, SFTPB, SFTPC, SIRT3, SLC37A4, SLC8A3, SLC9A3, SMAD4, SMAD9, SNX10, SPECC1L, STAT1, STAT4, STN1, STOX1, STX1A, TBX1, TBX2, TCIRG1, TENM3, TGFB1, THBS1, THPO, THRB, TLR4, TMEFF2, TNFRSF1A, TNFSF11, TOPBP1, TSC1, TSC2, UBAC2, WDR25, ZFPM2

Column: 41467_2020_15463_MOESM8_ESM.xlsx-STable_3_Known_PAH_genes_2018_0-ENSEMBL
Caption: associated with PAH (compiled from https://monarchinitiative.org, https://www.opentargets.org/, and ref. 15; see Methods; Supplementary Data **4**)  Supplementary Data 4
Genes (197): ABCA1, ABCA3, ABCB11, ABCC9, ABCD4, ACADVL, ACE2, ACKR3, ACTA2, ACTR8, ACVRL1, ADA2, ADAMTSL2, ADGRF5, ADORA2A, AGPAT2, AGTR1, AHRR, ALMS1, AMN, AP2B1, APLNR, APOE, ARAP1, ARHGAP31, ATP11A, ATP2A2, ATP5F1A, ATP5F1E, ATP6V0A4, ATPAF2, BANF1, BCL11A, BDH1, BMP1, BMPR1B, BMPR2, BSCL2, C4A, C9, CALCB, CARF, CAV1, CBLN3, CCN2, CDIPT, CERS1, CHST3, CITED2, CLCA4, CLCN7, CLEC12B, COL1A1, COL1A2, CORIN, COX7B, CPS1, CREB3L1, CRTAP, CSMD1, CXADR, CYB5D2, DCTN4, DDAH1, DENND2C, DLL4, DOCK6, DPP9, DSP, DVL3, EDN1, EDNRA, EIF2AK4, ELK3, ELN, ENG, EOGT, EPAS1, EPHB4, ERAP1, ERG, FABP3, FAM13A, FAS, FBLN5, FBN1, FCGR2A, FGFR3, FIG4, FKBP10, FKBP1B, FLNA, FOS, FOXF1, FOXM1, G6PC3, GAA, GATA4, GATA6, GBA1, GIT1, GJA1, GJD3, GNB5, GPC1, GRIN1, GUCY1A1, HCN1, HCN3, HFE, HIF3A, HLA-B, HLA-DPB1, HLA-DRB1, HSPG2, IDS, IDUA, IL12A, IRF5, JAG1, JAK2, KIAA0319L, KLRK1, KRT18, KRT8, LAMA1, LAMA2, LIFR, LIPA, LIPT1, MCC, MEFV, MGP, MLX, MPL, MTHFR, MUC4, MUC5B, NDUFS1, NFIX, NFU1, NKX2-5, NOD2, NOS2, NOTCH1, NOTCH3, NPRL3, P3H1, PAM16, PARN, PDSS1, PHEX, PIGA, PLEKHG1, PPARG, PPIB, PSTPIP1, PTPN22, RBPJ, SARS2, SCARB2, SERPINE1, SERPINF1, SERPINH1, SFTPB, SFTPC, SIRT3, SLC37A4, SLC8A3, SLC9A3, SMAD4, SMAD9, SNX10, SPECC1L, STAT1, STAT4, STN1, STOX1, STX1A, TBX1, TBX2, TCIRG1, TENM3, TGFB1, THBS1, THPO, THRB, TLR4, TMEFF2, TNFRSF1A, TNFSF11, TOPBP1, TSC1, TSC2, UBAC2, WDR25, ZFPM2
